Paper: PMC9571821
Source: Rummagene, which extracts columns of genes from supplementary tables. Genes are given as human symbols even where the study used another organism, and not in the table's order.

Column: nutrients-14-03966.nxml--Unnamed_0
Caption: expression levels were calculated using the 2−ΔΔCT method. The primer sequences are shown in **Table 1**  Primer sequenceSIRT1MMP-3MMP-13ADMTS-4COX-2COL2A1GAPDH
Genes (5): COL2A1 PTGS2 MMP13 SIRT1 GAPDH
